Gene lists read by software from the paper's tables and supplementary files (Rummagene). Names were converted to human gene symbols, whatever the organism studied; row order is not kept.

Genes (5): ACAN, IL1A, IL6, MMP1, MMP13
Column: JSP2-8-e70068.nxml-TABLE_1-Gene

Paper: PMC12056591
